Paper: PMC4543754
Source: Rummagene, which extracts columns of genes from supplementary tables. Genes are given as human symbols even where the study used another organism, and not in the table's order.

Column: jcav06p0938.nxml--ATYPICAL_CHEMOKINE_RECEPTOR
Caption: in angiogenesis, since some members of this subfamily are angiogenic and others are angiostatic **3**  Chemokines and chemokine receptors involved in angiogenesis and associated inflammation. The main chemokines and chemokine receptors that play a dual role in angiogenesis and the recruitment of immune cells into tissues were classified according to the major receptors, cellular source and target cellsCXCL1Gro-βGro-γENA-78GCP-2NAP-2IL-8CXCL4PF4altMIGIP-10I-TACBRAKSDF-1CCL2RANTES
Genes (5): ACKR4, ACKR1, ACKR3, CCRL2, ACKR2

Column: jcav06p0938.nxml--Sub-_Family
Genes (13): CXCL5, CXCL3, CXCL10, CXCL9, CXCL11, CXCL2, CXCL14, CCL5, CXCL6, CXCL12, CXCL8, PPBP, PF4V1

Column: jcav06p0938.nxml--Systematic_Name
Genes (10): CXCL1, CXCL14, CXCL10, CCL5, PF4V1, PF4, CXCL9, CCL2, CXCL11, CXCL5
